Paper: PMC4426869
Source: Rummagene, which extracts columns of genes from supplementary tables. Genes are given as human symbols even where the study used another organism, and not in the table's order.

Column: v1.xml-TABLE_4-Gene_symbol
Genes (9): CPD, BNIP3L, IL1R1, HMGCR, ITGA6, ASAH1, ATP8B1, ACSL4, GATA2

Column: v1.xml-TABLE_5-Gene_symbol
Genes (24): S100A11, CLDN3, FOLR1, CRABP1, CD24, STAR, CXADR, SFN, DSP, SCGB2A1, MUC1, SLC34A2, CD9, CLDN7, TACSTD2, FOXM1, UCP2, WFDC2, SPINT1, KRT8, EPCAM, KRT18, SPP1, TPD52
